Paper: PMC3686578
Gene lists read by software from the paper's tables and supplementary files (Rummagene). Names were converted to human gene symbols, whatever the organism studied; row order is not kept.

Column: 1471-2105-14-178.pdf-0-Symbol
Genes (33): CDKN1B DDIT4 GPM6B GATA6 GABBR2 BHLHE41 BIRC3 HBEGF GDF15 HMGB2 CDC37L1 HAS2 FOXO1 RGCC EGR1 FKBP5 CEBPD DEPP1 CXCL3 IER2 CCL2 CCL7 GAS1 EDN1 BCL3 GLUL HIVEP1 HHEX CXCL2 BDKRB1 DUSP6 HOXA5 CPM

Column: 1471-2105-14-178.pdf-1-SOX9
Genes (10): TNFAIP6 ZNF189 TGFBR3 ZBTB16 TMEM164 CCN4 TSC22D3 STC1 TNFRSF11B TRIB2

Column: 1471-2105-14-178.nxml--Symbol
Caption: which were mostly dysregulated during the time-course of MF treatment are described in Table **1**  List of the 100 genes mostly associated with the time-course effect of mometasone furoate on the proliferation of fibroblastsBCL3BDKRB1BHLHE41BIRC3C10orf10C13orf15CCL2CCL7CCRL1CDC37L1CDKN1BCEBPDCPMCXCL2CXCL3DDIT4DUSP6EDN1EGR1FKBP5FOXO1GABBR2GAS1GATA6GDF15GLULGPM6BHAS2HBEGFHHEXHIVEP1HMGB2HOXA5IER2IER3IL11IL33IL6IL8IMPA2IRAK3IRS2JUNJUNBKANK1KLF9LIFLRRC1LRRC16AMAOAMLLT3MT1MNGFPIK3R1PLK2PMAIP1PTCH1PTGS2RGS4RRADSAP30SERPINB2SLC19A2SLC4A4SLC4A7SOCS2SOX9STC1TGFBR3TMEM164TNFAIP6TNFRSF11BTRIB2TSC22D3WISP1ZBTB16ZNF189
Genes (76): DDIT4 IER3 JUNB MT1M FKBP5 CXCL2 BDKRB1 GPM6B CDKN1B CPM CARMIL1 HAS2 BIRC3 IER2 SERPINB2 EGR1 IL33 EDN1 SAP30 SLC4A7 HHEX IL6 SLC4A4 ZNF189 RGS4 PTCH1 DUSP6 KLF9 SOX9 GLUL LIF ZBTB16 SOCS2 KANK1 TMEM164 CCL2 TNFAIP6 MAOA HOXA5 HBEGF HIVEP1 PLK2 PIK3R1 SLC19A2 IRAK3 CCN4 TNFRSF11B TGFBR3 MLLT3 GATA6 RGCC GABBR2 CDC37L1 CXCL3 CCL7 JUN STC1 IRS2 FOXO1 BCL3 CEBPD DEPP1 NGF BHLHE41 RRAD IMPA2 CXCL8 GDF15 GAS1 PMAIP1 LRRC1 HMGB2 PTGS2 TRIB2 IL11 TSC22D3
